Paper: PMC11484883 (part 1 of 2)
Gene lists read by software from the paper's tables and supplementary files (Rummagene). Names were converted to human gene symbols, whatever the organism studied; row order is not kept.

Column: 41598_2024_75517_MOESM6_ESM.xlsx-Sheet1-Locomotion
Genes (1335): ENPP2, BMP10, SCARB1, PPIB, LDLRAD4, ZMYND8, GCSAML, UBE2I, TNFSF18, ANGPT4, CYP19A1, EFNA5, BMP2, CCRL2, ARTN, GNAI2, CCR5, EFNA1, YTHDF1, LGALS9, CORO1C, DLG5, SVBP, CAMSAP3, TNFSF14, TNXB, PGF, NHERF1, NEXN, OPRK1, CXCR2, XBP1, FZD4, ALCAM, AMOTL1, ADGRG3, RAB25, NRP2, BMERB1, KLRC4-KLRK1, RRAS2, HAS1, STK4, INSL3, SEMA3A, NRCAM, FPR2, PLCB1, GLI2, SEMA6D, SACK1H, SPNS2, MINK1, AJUBA, LGMN, SLIT2, NGFR, VSIR, SEMA3D, MTUS1, ADAMTS9, MMRN2, MTOR, SMURF2, TAFA4, CEP43, CITED2, WNT5B, ADORA2A, CXCR4, LYST, RCAN1, NR2E1, SMAD7, TNFRSF18, TGFB1, USP33, WASHC1, HOXB9, PIP5K1C, EPHA8, PIK3CG, AIF1, CHRM1, ITGA5, DIAPH1, PLXNB3, RHOB, TNF, FOXF1, SCRT1, PRR5L, AIRE, MYADM, EPPIN, TET1, MICOS10-NBL1, RAPGEF2, ARHGEF2, SGK3, AKT1, PKN2, NOVA2, PIK3R1, SHH, TCAF2, IL17RC, SMO, ROBO4, ABHD6, CARD10, CSF3R, LRIG2, TRADD, SEMA3E, DEFB103B, CCL17, CXCR5, CTSG, DUSP22, PLXNA4, ARHGAP4, IL10, ADGRA2, IL6, CCR6, EFNB3, TRIP6, ADAMTS1, DEFB130B, IL34, NPPC, GRB7, VEGFC, LRTM2, ZNF703, SPOCK2, PLXNC1, NEFL, SCAI, BRMS1L, SUCNR1, RRAS, PF4V1, HMGB2, PRDM14, CASR, NFASC, ATOH7, CLEC7A, CNTN5, TP53INP1, STAP1, SPARC, CD200, RDX, ADA, SP100, CCL24, RIPOR2, SELENOK, EMB, FEZF2, CHST2, MIIP, RAP2C, EDN2, NTF3, AGT, ADIPOR1, IL6R, ECE1, DDRGK1, NFIB, APELA, GPER1, DAB2IP, CHGA, FUT1, ACTN4, ARHGEF39, FBXO31, CCL21, ABI3, USP14, PAX6, RECK, B4GAT1, NEXMIF, HMOX1, NBL1, DEFB124, APOA1, PAK3, FAM110C, TNFRSF14, EPPK1, LHX3, PLET1, GATA3, WDPCP, MITF, AKIRIN1, ULK4, TMEM102, PDCD10, MYD88, GAS2L2, FN1, BRAF, CD99L2, FGR, TMSB15C, NCKAP1L, TAC4, ECM1, PIK3CB, ABCC1, FRMD5, ACVR1, CNR2, C8orf44-SGK3, CD300H, CCDC25, SPAG9, MYOCD, ENG, ITGB2, IL17RA, RAB11A, CRK, TPM1, NOD2, BOC, GPR37, CREB3, TWIST2, CXCL5, ARHGEF16, ATP5F1A, SLK, CORO1B, FERMT1, SNAI2, LRRC15, TAFA5, NRXN1, PECAM1, GDF2, TBXA2R, LMO4, RIPK3, FGF22, APEX1, CXCL10, ING1, PLCG1, SERPINF1, SPI1, MTA2, RIN2, SLC26A5, MYPN, PARVA, IRS2, USP17L2, NUP85, LSP1, FFAR2, RPL13A, CXADR, ARHGAP18, SEMA6A, FOXO3, LYVE1, CXCL17, DOCK10, CD9, NTRK1, OR10A4, DEFB103A, MCU, THY1, EMC10, CTSH, GPR18, NDRG4, JUP, ACTG1, AAMP, ADIPOQ, SLC25A46, ARSB, DEFB104B, TTC8, SUN2, EPHA3, KITLG, DEFB109B, CX3CL1, CADM4, TRIO, TEX101, CMTM8, FZD3, IFNG, SRPX2, MIA3, LAMA1, SRP54, TIRAP, OPHN1, OSBPL8, LDB2, BCAS3, APP, ACKR3, GPR15LG, CCL3L1, HGF, PPBP, CCL7, HSPA5, CDH13, DUSP3, CHRM4, CXCL1, EP300, DPYSL3, GLUL, PDCD6, STK39, HMCN2, SEMA3C, FGF16, VIL1, VTN, RARRES2, ONECUT2, CIB1, TJP1, GRIN2C, PTPRG, PFN2, DAAM2, CCL2, KRT5, TREM2, RFFL, CCL15, PADI2, NOTCH3, LRP1, CCL8, KANK1, CLDN1, CTNNA2, EDNRA, ADAM15, VAV3, CAMK1D, MYOC, ARHGEF40, CAMK2B, SRGAP2C, PLXNA3, SAP130, ARHGEF7, DOCK2, PRAG1, DCN, NR2F2, SEMA4B, CYRIB, SST, GAP43, BBS4, ARX, TMIGD1, PIK3C2G, CXCL6, BDKRB1, HACE1, EPHA7, FOXP1, NTN3, TYMP, RELN, EVX1, CSF2, VEGFB, TMSB15A, RIN3, WNT7A, RET, C3AR1, INSM1, ATP2B4, NCAM1, HDAC9, LYPLA2, EXT1, NR4A3, SEMA4A, KRT16, AKAP12, GTPBP4, CXCL3, ADARB1, GBX1, LAMA3, PIP5K1A, FGF2, TEK, EMILIN2, PREX1, ACVR1C, PLXNB2, KALRN, GRN, NRG3, CYFIP2, NKD1, SULF1, STARD13, KIF14, S100A12, SLAMF1, CXCR1, IGSF9, MADCAM1, TRPV4, TMSB15B, SEMA4G, SPHK1, DOCK8, CCL5, LAMC2, PATZ1, SOX9, TNFAIP6, UNC5B, KIT, ADAM17, ATP1A2, MAP2K1, MMP14, NEO1, UNC5D, COLEC10, NRP1, CCL11, CD74, ETS1, GCNT1, SLC8B1, PLGRKT, HDAC5, MAP4K4, CD99, BBS2, F2R, MMP28, FOXG1, THBS1, FLNA, EDN1, DLL4, EPHA2, RNASE2, CNTN1, TTLL6, DCC, RHOD, MAPK15, HCRTR2, MAZ, CMTM2, LHX4, NUS1, ROBO3, OPN4, BMPR1B, TIMP1, SH3RF2, CD151, VPS35, TGFBR2, PROX1, KIAA1755, CD81, FGF7, CPNE3, CARMIL1, HYAL2, TBX5, KIF5A, FUT3, PLA2G10, ETV1, SUDS3, PHLDA2, CLIC4, HAS2, AGER, MYCBP2, TUBB2B, MIEN1, RAC1, PIN1, SERPINE1, EPHA1, MGAT3, PIK3R3, FAM107A, SAP30L, CAPN7, NISCH, ABL2, SEMA3G, GNRH1, SOD2, SPRED1, ELP6, HBEGF, SASH1, ABCC8, MET, GP1BA, C1QBP, FGF1, PRKD2, IP6K3, INPP5F, PTPRK, ANOS1, CLDN4, SEMA4F, PTGS2, OXSR1, OR1D2, MEGF8, CCR9, WNT3A, TRPM2, MSMP, EGFR, JAM3, HYAL1, IL33, SAP30, ARK2C, P2RY6, CX3CR1, EGR3, HTR1D, PLA2G6, FBXW7, KIF20B, CCL4, CASS4, DUSP1, NSMF, CEACAM1, SNAI1, TREM1, TNFSF11, PTPRO, DDT, SEMA4C, PLAU, ARID4A, DRAXIN, PDGFRA, S1PR2, FGFR1, ELANE, ARHGEF25, RHOC, CTNNA1, JCAD, ST3GAL4, CCL3L3, VASP, FERMT3, IL4, DNAI3, SIRT1, PLAUR, PIP5KL1, PODXL, RHOA, BMP4, JAG1, CFAP20, DEFB130A, S100A8, FGF5, WNT4, FBXO7, AGTR1, SEMA3F, PFN1, TNFRSF11A, SINHCAF, ITGAX, SYDE1, RBBP4, VCL, ITGA2, ITGA4, FGF6, ST6GAL1, SEMA6C, NFE2L2, DLX5, CAMK2A, DVL1, LBP, WNT3, ATP7A, CRPPA, TACR1, FUT9, RCC2, ARID4B, FPR3, SEMA5B, SDCBP, PLK2, PDPK1, PIK3C2A, CORT, IQSEC1, PTEN, NR4A1, CCR1, MACIR, CHL1, IL1A, EFNA4, BAG4, MIF, CCR3, MYOT, PF4, IL27RA, FGF23, MCAM, ANXA3, CSF1R, SLIT3, OR10J5, STX4, RNF41, MYLK, LHX9, CMTM1, ARHGDIB, ISL1, RTN4, TNR, HRAS, TPPP2, DEFB104A, ANGPT2, MEOX2, MAPRE2, KIF5C, GFRA3, FBXO5, MMP2, FGF3, FGF10, LHX1, CXCL14, PTPRJ, EFNA2, THBS4, SHTN1, ITGA9, ROCK2, ADORA1, LECT2, PLEKHG4, MCTP1, COL3A1, EMP2, GLI3, SEMG1, DEFB1, RAB13, PTPRU, CDH5, SRGAP2, ITGA6, IL16, FSHB, CORO1A, FGF20, FLT1, DUOX1, GFUS, JAK2, LRCH1, PLEKHG5, CXCL9, RUFY3, TMSB4Y, TRIB1, EPHA6, KLRK1, SPRY2, WNT5A, APPL2, VASH1, GPLD1, DNAJA4, PODN, NOTCH1, NRXN3, PTGDR2, PROK2, AGO2, CCL22, PLA2G7, BDNF, S100A9, F3, GNA13, ALOX5, KLF4, IGF1R, NF1, NTRK3, ADGRE2, NCK1, SLAMF8, ACVR1B, SEMA6B, HDAC1, CCL4L1, SIAH1, CD300A, PSEN1, ELP5, DNM1L, PLXNA2, MEF2C, EVL, SP1, FGF21, JUN, EDNRB, ALKBH1, RACK1, MAP3K3, LRRK2, STK24, POU4F2, ADAM10, DUOX2, GREM1, TGFBR1, DRGX, PLXND1, NUMB, KIF9, CCAR1, FPR1, PLEC, EPB41L5, BST2, SYNE2, ATP1B2, FOXO4, CATSPER1, S100A7, CCR8, ANXA1, PHLDB2, LEF1, SEMA7A, GJA1, SPOCK3, HSPB1, BCAR1, ADORA3, PRKCD, CHN1, ANGPTL3, DAG1, SLIT1, BSG, FGF19, TERT, MAP2K2, SPN, CCL26, ATP5F1B, NOG, CLDN5, ACVRL1, DACH1, POPDC1, CFAP45, TNC, RNASE10, LDB1, HDAC6, CCBE1, CALCA, GBF1, XCR1, ABL1, ISL2, APOD, DAPK3, CALR, HDAC7, ACE, LGALS3, MMP9, IFITM1, PGRMC1, ONECUT1, APPL1, AGTR2, ARID2, CLASP2, STK10, HRH1, PAK1, DPEP1, TACSTD2, CAV1, VEGFA, CLDN19, HOXA2, PDE4B, ERBB2, GRM5, MAP2K3, SELP, SLC8A1, CLDN3, SORL1, DRD1, IL1R1, RAC3, EPHA4, SIN3B, SPATA13, MCC, CCN4, NEDD9, MDK, CRKL, FLCN, PHPT1, PTPN23, SLURP1, TCAF1, HSD3B7, DOCK5, DUOXA2, ARHGEF5, SGK1, FES, AMOTL2, IGF1, TACR2, PKN1, NIBAN2, CSNK2B, DEFB4A, XG, FAM89B, DRD2, PPP3CB, SIN3A, ALOX15B, ADGRB1, BBS1, ZP3, NTNG1, MOSPD2, CEMIP, SERPINB3, EPHA5, CXCL16, SCRIB, CCR4, SOS1, HIF1A, EFNB1, CKLF, SH3BP1, PARD6B, SBDS, LYN, FUT4, GPR173, NOS3, B3GNT2, PTN, PRKG1, CYSLTR1, GPSM3, EFNA3, SCRT2, TNN, RAP2B, PLP1, PDGFRB, MAGI2, GNA12, NTN1, PLEKHG4B, CFAP206, IL12A, FGF18, APOH, DEFB114, DMTN, S100A14, JAM2, FYN, PRKCQ, PDPN, OGT, BST1, DUSP10, CCL16, FGF9, STX3, XCL2, SWAP70, SRGAP1, PTPRM, CBLL1, PLD1, F2RL1, FEZ2, PPM1F, L1CAM, OTX2, DPYSL5, MSN, GRIN2A, MMP7, NIPBL, CNTN4, PRCP, EPHB1, RNF20, CCL23, EGR2, PHACTR1, CLXN, LMX1A, PLXNB1, RALA, CXCL2, NINJ1, ITGAV, JPH3, ATOH1, TPBG, SRGAP3, GHSR, GAB1, SERPIND1, RGCC, ABHD2, MARVELD3, RPS19, FLRT2, CSF1, CCSAP, COL1A1, BMP7, SRF, PRKCE, ACKR4, ZNF304, C5, DOCK4, PYCARD, PALLD, CCL28, IGFBP3, RIGI, DLC1, PDGFA, PRSS56, SEMG2, DDR2, POU4F3, CLDN7, SYNJ2BP, FGF4, PRKX, TWIST1, RIPOR1, MAPK3, TIAM1, MPP1, OSGIN1, UNC5A, HRG, SELE, CYP1B1, VCAM1, STK26, SFRP2, PDGFB, ENAH, FBLN1, SEMA3B, CDK6, MAPK1, RHOJ, CD40, CCR2, FOXC2, F10, LPAR1, VAV1, NKX2-1, LAMB1, BCL11B, ATOH8, PTGER4, PRKD1, RAP2A, SDC4, WNT11, TRPM4, YTHDF3, LGI1, DSCAML1, RBBP7, CCN3, LMNA, AP1AR, S1PR1, CDK5, BIN2, HDAC2, CLN3, EMILIN1, PPP3CA, C1QTNF8, PTCH1, GDF7, SEMA4D, SERPINE2, PPARG, PTPN2, AFDN, CD47, MGAT5, IL23A, BEX4, CCDC125, CGA, PLXNA1, ADTRP, PDGFC, NTNG2, UNC5C, GHRL, CXCR3, BCR, CD274, BMPR1A, MYSM1, WDR62, CCR7, BMP5, SRCIN1, DEFB110, RAF1, CHST4, MKKS, SAA1, LGR6, ATP8A1, CDH4, AKT3, CCN1, PLVAP, ACTA2, RABGEF1, CDH1, ITGA1, GPNMB, IGFBP5, SCG2, SMAD3, CD200R1, PRKCA, PLEKHG3, EGF, CERS2, AQP1, CARMIL2, TBC1D24, RHOG, ICAM1, DAPK2, FADD, CNN2, EDN3, MSTN, INSR, GBX2, GADD45A, ROBO2, LAMA2, CMTM3, STC1, SFTPD, F7, RHO, FER, AKT2, GLIPR2, BMPER, EPB41L4B, IGSF10, GPI, PLCG2, TSC2, NF2, ZC3H12A, GDNF, DRD3, CMTM7, TTBK2, FEZF1, CYP7B1, C5AR1, TGFB2, GATA2, BCL2, LOX, FLT4, PTPRT, RGN, NAV3, CCL3, TF, CDH11, DPP4, KLF7, ECSCR, ATM, PLA2G1B, CCL1, ITGB1, NKX6-1, FERMT2, ADAM9, ADRA2A, FLRT3, CRIPTO, TACR3, AMOT, HMGB1, CYFIP1, MYO1C, ANGPT1, ARRDC3, SLC12A2, MAP2K5, C5AR2, GCSAM, ANO6, APC, SSX2IP, FGF8, FUZ, SNCA, KIF5B, PLAA, EPHB3, BMPR2, APOE, WNK1, CFAP69, RALBP1, S100A11, CHRD, FCER1G, EFNB2, CAVIN1, TMSB4X, MACF1, CMKLR1, GAS6, LAMA4, TLR4, ITGB1BP1, SCN1B, RYK, WDR1, SPINT2, SEMA5A, TMIGD3, LRTM1, FOSL1, VAX1, CCL13, MAPK14, GSX2, RPS6KB1, P2RY12, PTPRR, P2RX4, TRIM32, ZNF609, CXCL12, WAS, SMOC2, CDC42, RAC2, SMPD3, ARRB2, CYGB, ARHGAP35, IL24, LAMA5, ZNF268, LIMCH1, KRIT1, VEGFD, FOXD1, LAMB2, FGF17, DAB2, CXCL13, AZU1, IL1B, CCL14, ING2, ITGA3, PDGFD, FUT7, CXCL11, LTB4R2, CCL19, EPHA10, GPR183, MACO1, CCL18, WASL, PTPRC, HOXA7, SFRP1, CCL25, ROR2, PTK2B, TMSB10, KDR, ROBO1, NRG1, CNTN6, CCL20, ITGB3, FGFBP1, ADGRG1, STAT5A, PIKFYVE, GCNT2, CXCL8, PPARD, CLN6, SMAD4, TMEFF2, ELMO2, NOTCH2, RREB1, CEACAM6, PIK3CD, LHX2, STAT3, NODAL, CLASP1, PTK2, SRC, TBCCD1, CH25H, CNTN2, ROCK1, ZNF580, PTAFR, TBR1, DEFA1, ELP3, IQCF1, EPHB6, TUBB3, DSCAM, PLPP3, CDK5R1, ARPIN, MEAK7, XCL1, DOCK1, DOCK7, RNASE3, RPS6KA5, SOX14, DEFA1B, FEZ1, ERBB4, JAML, PPIA, CCL27, CMTM5, INS, SMIM22, PLP2, SYK, ARF6, PGAM4, EPHB2, MECP2, TIE1, KIF2A, NECTIN1, ADAM8, BRMS1

Column: 41598_2024_75517_MOESM6_ESM.xlsx-Sheet1-cell_migration
Genes (1461): APOD, BRMS1L, PDLIM1, NOSTRIN, ADGRB1, GDF2, CRIPTO, KLRC4-KLRK1, TREM1, WNT5A, IL10, ABCC1, NAV1, TPBG, NDE1, IFITM1, MIA3, ECM1, VAV3, SORL1, NOX1, IGFBP3, CCN4, MTOR, CEND1, PLPP3, GPC1, STC1, CYRIB, STAT3, RFFL, VCAM1, GPR15LG, RIPOR2, PLXNB1, TBX1, TMIGD1, SYNJ2BP, HSD3B7, EFNB2, XCL2, FGFBP1, CXCL10, LGMN, MMP2, OSGIN1, MIXL1, MBOAT7, AGT, F2R, CDC42BPA, VEGFB, FUT7, GSK3A, CD300H, EDNRB, TBCCD1, NODAL, STK10, CCL19, GPR15, DAB2, ACKR3, SELL, EGR3, HRG, CCL8, DNAAF4, PTPRF, ITGA6, MIIP, CAMK2B, SEMA3B, MNMIP1, FBXO45, S100P, MARK2, ARHGEF39, ILK, DPP4, CCL24, DEFA1B, CD274, LAMA5, BMPER, ENPP2, IL34, UMOD, PLXNA1, SYDE2, WASF2, SOX18, PBXIP1, YWHAE, SIX1, AVL9, FOXO3, RCC2, SIN3B, IL6R, ACAP3, PAXIP1, MACIR, EXT1, CENPV, CCL16, MEGF10, SEMA3D, FGF22, DEFB130A, PODN, WWC2, TRPM2, MYSM1, CORO7, RHBDF1, SPN, DDIT4, PIK3C2A, FERMT1, SDC4, TNFAIP1, ADAMTS1, GLIPR2, PDPN, BCAS3, GRB10, CARMIL2, RUFY3, NISCH, PRKCZ, ITGB5, DAPK3, AJUBA, KRT2, CLASP1, CDH13, CXCR5, TCAF2, CORO1B, LGALS3, ISL1, CER1, TNFSF18, CD248, SMPD3, DACH1, SRGAP2C, PTPRC, PKN1, KIT, CRTAM, ITGA1, PDCD6, CCL11, LRRK2, SLC12A2, PTPN23, PCM1, PARD6B, CTNNA3, MOSPD2, RBBP7, RERE, TRIM55, ANGPT4, KITLG, RHOH, AKT1, MECP2, NDN, VAV1, MEAK7, DRD1, CCL25, BAG4, ONECUT2, CCDC141, FLNA, SINHCAF, PTPRB, FOXC2, ADD2, SMOC2, IGFBP5, FAP, BMP2, HCK, DUSP10, NEO1, CAMK1D, CREB3, ADGRG1, MMP28, PLEKHO1, PTK7, ADAM17, DDIT3, FGF10, SH3RF1, FEZF1, VCL, GPNMB, PTAFR, BMPR2, USP33, ADGRE2, EPHA1, TNC, FGF4, FCER1G, TET1, PTPRG, SACK1D, ARTN, RPS19, MIEN1, ABHD2, CDC42, ANXA6, SELP, CSF1, CCL13, STARD13, APOH, SLC9A1, SEMA3A, CXCL3, PLEKHG5, TP53INP1, ITGA3, CCL20, PPBP, AAMP, USP9Y, RIGI, THBS1, FSTL1, FGF13, CCR2, FOXO4, NR4A1, KANK1, FAM110C, NR4A3, SH3RF2, GPER1, NF2, CCR5, BARHL2, EDN3, LOXL2, DEFB124, AKAP12, SCRT2, ATOH1, LIMD1, NKD1, PEAK1, DCX, ARF4, CAMK2A, ACVRL1, ROCK2, PPARD, TGFB1, TOP2B, ATOH8, PIP5K1A, AIRE, MAPRE1, CD177, FER, NR4A2, LYVE1, TMEM102, SPDL1, MTUS1, CD44, HIF1A, PLEC, NHLH2, CDK5, NFATC2, DEFB104A, TRPM4, C8orf44-SGK3, PHLDB2, SEMA4G, PLXND1, GFRA3, HAS1, NINJ1, CLEC7A, DLL4, SEMA4A, ARID5B, RPS6KB1, MSMP, NOD2, SYDE1, DEFB103A, MEGF8, NUP85, CD40, EMC10, CCL5, CPNE3, LDB1, PIP5K1C, SMIM22, SCARB1, FGFR4, EPHA8, CDH1, CCL2, RHOB, CHRD, ID1, TNFSF11, FPR2, SDC2, DOCK7, CRB2, ALOX5, CXCR3, EPHA4, AZU1, MCC, PIK3CD, TBXA2R, LPAR1, EPHA2, PEX13, PLVAP, PSG2, DIXDC1, MCTP1, TAOK2, STAT5A, PAX6, VSTM4, CDK5R1, CD34, CITED2, CAMSAP3, FN1, PHOX2B, CXCR1, RET, CELSR2, APC, SIX2, SMAD3, MAPRE2, FBXO31, UBE2I, NRCAM, TERT, PIK3C2G, SIN3A, ELP3, LEF1, CD2AP, SLK, SCAI, SEPTIN14, PIK3CG, LAMTOR2, MAZ, PLET1, GPC2, EFNA1, LMNA, PTPRU, CXCL9, NTRK2, LCK, FAT1, HDAC1, MMP7, SP100, TMSB15A, CCL1, WDPCP, WDR1, ADGRL3, GP2, MAP4K4, PRSS3, S100A2, EGFR, KCTD13, MMRN2, CTNNA2, PRKG1, GREM1, PROP1, PLXNB2, AGER, EDN2, ARPC5, RIPOR1, PRICKLE1, STRIP2, ADAM8, FBXW7, EPB41L5, ALOX15B, ARPC5L, ITGB1, LGALS9, BIN3, ITGAX, ANGPT2, SAP30L, PLAA, SDCCAG8, AQP1, OXSR1, CLIC4, TNFSF14, CEACAM1, EFHC1, AGTR2, LRP12, BAMBI, ITGB1BP1, XBP1, ITGB3, TNXB, TRADD, SELPLG, SOX8, MGAT3, PPM1F, DUSP1, NHERF1, C5AR2, ONECUT1, SRP54, IGFBP6, EPHB4, SULF1, FGR, AUTS2, FGF7, IL23A, AMOTL2, CLASP2, FEZF2, DLG5, PTPRK, TGFBR2, CXCR4, MMP14, C5, IL12A, DMTN, MDGA1, C3AR1, PFN1, CCL17, EPB41L4B, DRGX, DCLK1, CALCA, CCN2, SUN1, INSR, PADI2, BARHL1, RBBP4, ACTN4, PTK2B, DRD2, MYH9, SHH, CSF2, ASB2, ITGB6, JAML, PRKCQ, CD24, STK24, MAP2K5, F10, ITGA4, PTK6, DEPDC1B, PRR5L, PRTN3, DEFB114, CEMIP, NTNG1, PIK3CA, VEGFC, PPIA, ITGA11, KRIT1, DGKZ, GJA1, PDGFRA, ENPEP, SFRP2, INSM1, SOX14, FMNL2, TCAF1, APP, GDNF, CSF1R, CCBE1, HAND2, ACVR1B, ATM, CD74, TWIST1, ITGB4, GNAI2, SCG2, SDCBP, NCKAP1, STAT5B, LYST, ZMYND8, NCK1, MAPK3, IL17RC, TNFRSF18, ZNF703, LRP5, PYCARD, DAAM2, SSTR4, S100A8, PALLD, GP1BA, WDR62, ARHGEF2, PEX7, ROR2, CARMIL1, RIN2, CCN1, MACF1, LMO4, EMILIN1, CXCL5, CORT, LEP, GIPC1, CTNNA1, CDKL5, CGA, TTBK2, SEMA4D, GFRA1, FLT4, PLCG1, PTGER4, IRS2, GBX2, CYP1B1, RHOA, ADTRP, KRT5, VEGFD, CCK, CUL3, ARRB2, PDILT, SCRT1, MYO1C, ASTN1, TLX3, LBP, FSHB, MAP2K3, PITX2, STX4, ARID4A, GATA2, CD200, HRAS, SAP130, ADIPOR1, SPRY2, SERPINF1, ARID2, NET1, CXCL16, CEP85L, PEX5, SRGAP2, FGF9, TNFSF12, AXL, SLAMF1, TREM2, TMSB4X, DCC, ACTG1, SMAD7, CXCL17, TMEM18, MERTK, FUT4, PML, EPS8, ZNF304, ATP1B2, LOX, SEMA3C, NUS1, DDR2, NIPBL, GPR173, ASAP3, SOS1, SFRP1, LRIG2, NEXMIF, RADIL, INSL3, DNAJA4, POU3F3, PAK5, F3, EPX, STON1, ERBB4, CMKLR1, AFDN, TPM1, CSNK2B, USP9X, ROBO1, AMOT, LAMC2, DIAPH1, PRKD2, SPEF1, MITF, PTPRR, TMSB4Y, GAB1, AKT2, DLC1, BDKRB1, IL17A, SEMA4F, SRGAP3, FAT3, NEXN, APC2, TRIM46, NKX2-3, FGF19, FOXF1, CYGB, ANXA3, DCHS1, CCL21, S1PR2, ITGA2, CNTN2, RABGEF1, BMP10, SEMA5A, RAPGEF2, PLP1, BAX, RAP2C, FERMT2, RAC2, ATN1, BIN2, RIN3, CDK5R2, BMERB1, PIK3R1, NF1, CEACAM6, CLDN3, TNF, VIL1, IL1R1, HBEGF, FUZ, FAT2, CLDN5, PLCB1, ADGRG3, ITGB2, PF4V1, NEDD9, TNFAIP3, SEPTIN4, GCSAM, ICAM1, HTR6, UNK, POFUT3, PIK3R3, DOCK1, DCDC2, ARHGAP24, LGR6, EFS, MESP1, ZRANB1, TAFA5, TNFRSF11A, MCOLN2, PLA2G7, ACE, POU4F1, INS, EPHB2, IL24, MSTN, SHTN1, NFE2L2, CCL7, USP17L2, JAM3, ATP5F1A, MYLK, PDGFD, ARHGAP4, PLA2G1B, FRMD5, FZD3, GNA13, POPDC1, TRIB1, CCL3L3, CIB1, SEMA6D, FMNL3, ENG, NBL1, CNR2, ARHGEF5, TNFAIP6, TUBA1A, PAFAH1B1, SEMA4B, TRIM32, CXCL14, AIMP1, EFNB1, SEMA6B, ING2, BST1, FGF20, NOG, CCR1, KIF2A, PHB2, FGF16, SFTPD, FZD4, FGF8, IQGAP1, DAB1, ASPM, CH25H, CCL14, ARHGEF16, TMSB10, LRRC15, VTN, ANGPTL3, XCL1, NAV3, FMN2, PODXL, MINK1, ADGRA2, CERS2, CCR6, RIC8A, KANK2, NRTN, RHOC, DISC1, BST2, ADAM15, DEFB110, HEXB, NCKAP1L, FGF6, PECAM1, CDH11, FGF2, FUT9, ATP5F1B, LAMA4, KDR, SAP30, PRAG1, DEFB103B, HOXA7, RHOD, FSCN1, CXCL13, PPARG, SEMA6A, PATZ1, HAS2, ARF6, OSBPL8, CD9, PSEN1, CCL18, FGF5, RELN, PDPK1, IRAK4, ZFAND5, RAB25, ADAMTS12, PTPRJ, DEFB130B, RECK, SATB2, ABL1, FFAR2, RAB13, CDH5, ARPIN, LAMA1, KIRREL3, PODXL2, RNF41, CAP1, OVOL2, CCL22, BCAR1, IL1A, FUT3, DDR1, WDR47, PRSS56, RAP2B, EVL, NANOS1, CXCL6, TMEFF2, PRKCE, CD99, FOXB1, ZC3H12A, SERPINB3, JAM2, ITGA5, VASH1, MARK1, EOMES, CHST4, SPATA13, HSPB1, UNC5D, CXADR, TRPV4, SMURF2, LPXN, DOCK2, SIX3, CD63, BBS4, GPC5, ARHGAP35, CORO1A, PLCG2, TMSB15C, BCL11B, DAG1, CD81, GLUL, ADRA2A, ZNF609, WWC3, WNK1, FGFR1, FLRT3, GTPBP4, CCL15, HDAC5, SBDS, CLDN1, ST3GAL4, ADAM9, PKN2, GBF1, DAB2IP, GPR18, SAA1, SLC8A1, APPL1, CKLF, FSCN2, ITGBL1, SP1, OPHN1, TGFBR3, GPX1, SIRT1, S1PR1, CXCR2, GAS6, PDGFB, NOTCH1, DOCK4, CCR7, CCL26, MCU, ETS1, PIP5KL1, WWC1, MPP1, ACTA2, PRKCI, COL5A1, GPM6A, CLN3, EGF, EDN1, LRP8, IFNG, GPI, FOXP1, PTPRM, CCAR1, PLXNA2, TESK1, GDF6, IL12B, P2RX4, MICOS10-NBL1, MAP3K3, ELMO2, DDT, KNSTRN, SCYL3, TNS1, ITGB8, CARMIL3, CAV1, SPOCK1, GLI3, MGAT5, ZAP70, NTNG2, RRAS, RRAS2, PTPRO, HDAC2, AGO2, ARSB, HES1, RDX, COL1A1, WASL, HOXA5, ADIPOQ, MET, SWAP70, PLK2, CORO1C, PHACTR4, BCL2, JAG1, HRH1, S100A11, CHGA, TMSB15B, S100A12, ITGAL, FGF17, POU3F2, TGFB2, EPHB3, IL1B, ELP6, SIRPA, IL4, FOXG1, PARVA, BRAT1, LRP1, PRKX, PF4, HYAL1, SMAD4, AMOTL1, LAMA3, BSG, PROX1, PAK1, SYK, PLXNC1, ITGA9, RPL13A, SMO, CCL3L1, TWIST2, CXCL2, GCSAML, JUN, CXCL1, NTF3, SIX4, NTN1, IL6, PLXNA3, PDE4B, AIF1, FLRT2, FUT8, ADA, ELANE, AKIRIN1, MRTFA, GADD45A, MYD88, PDGFC, CAPN7, PREX1, GRN, MYO18A, ULK4, LCP1, ANGPT1, SLURP1, STK26, PTGS2, PARP9, LDB2, SLIT2, PTEN, ARC, PRKD1, RAB1A, VANGL2, GPLD1, FOXC1, PLXNA4, EDNRA, CTSH, CX3CR1, CD99L2, HSP90AA1, SH3BP1, YTHDF3, LHX6, HDAC9, S100A7, PRSS37, DEFB109B, RAC1, SEMA6C, PGF, JCAD, GPC3, MCAM, OGDH, SOD2, CTHRC1, SEMA5B, SUN2, DUSP22, CXCL8, PIK3C2B, ARL13B, FOLR1, ASCL1, CCL28, CD47, TGFBR1, NDRG4, GCNT2, SRCIN1, SELENOK, CCL4L1, GPSM3, CCL4, DBH, GPC6, SGK1, RACK1, PLEKHG3, TACSTD2, NRG3, FERMT3, FSCN3, LRCH1, DMRT1, TIAM1, RGCC, IQSEC1, SEMA3E, GFUS, LTB4R2, NR2F2, MST1R, RREB1, STAP1, DEFB4A, ABL2, ITGAV, MAGI2, RNF20, HGF, MADCAM1, SGK3, KIF20B, STK39, FGF23, UNC5C, IGF1, ADAM10, NKX6-1, CCKAR, TOR1A, AKT3, ACVR1C, ROBO4, GBA1, HMGB1, SASH1, SNAI2, TMEM201, SNAI1, BEX4, ZNF580, ROCK1, GPC4, ANO6, HTR2B, CCDC88A, ATP2B4, SEMA3F, CHL1, SPRED1, F7, ITGB7, LYN, SPNS2, BMP4, MISP, FOXN1, RAP2A, ABI2, ADARB1, ZNF268, DPEP1, SLAMF8, VAV2, BMPR1A, CCL27, JAGN1, LHX1, GRB7, BTG1, RARRES2, CELSR1, THBS4, CLDN19, SRC, ABHD6, MTA2, DCN, NKX2-1, SERPINE2, CYP19A1, L1CAM, SOX10, IL16, LAMA2, TBX20, VEGFA, TSPO, NTN4, OR51E2, CXCL12, ADORA1, CD151, NOS3, CCL3, GOLPH3, PDCD10, NRP1, RAB11A, RHOG, SDC1, F2RL1, ARX, PTPRT, FMNL1, RASGEF1A, ATP7A, POMGNT2, IL27RA, KIAA0319, HDAC7, BRAF, ZMIZ1, STK4, SOX17, JUP, TYRO3, SUDS3, JAK2, KLRK1, ADAMTS9, SDC3, GATA3, ASTN2, TNN, PAK4, EVX1, EMILIN2, DAPK2, GSX2, IL33, KIF14, LIMCH1, NGFR, PTP4A3, DPYSL3, OGT, CBLL1, P2RY1, BBS1, FBXO5, IGSF10, SYNE2, MARVELD3, FLCN, ANG, CCR4, SLC8B1, CTTN, LAMC1, YES1, MSN, C1QBP, FGF3, MAPK1, SPHK1, NUMB, CARD10, ZP3, CASS4, DNAI3, RIPK3, SPAG9, FAM107A, TNFRSF14, CRK, PTK2, OLIG3, HACE1, TIE1, NDEL1, HYAL2, PPP1R9B, TNR, ZEB2, MMP9, CSF3R, USP45, RTN4, DEFB104B, WASHC1, SACK1H, VAX1, DNER, ING1, FGF1, CTSG, CX3CL1, ANLN, SEMA4C, PDGFA, PLAT, HSPA5, ELP5, FOXJ1, SRF, APEX1, MYO1G, PTN, PRKCD, TACR1, KLF4, TAFA4, EPPK1, EPHB1, DOCK8, EPHA3, CDK1, ARHGEF7, IGF1R, APOA1, TIMP1, PXN, RHOJ, PAK3, LRG1, MDK, S100A9, NTRK3, APPL2, FGF21, CLDN4, TEK, CNN2, PRPF40A, TBX5, CDC42BPB, PDGFRB, PHLDA2, SH3KBP1, HMOX1, RHOF, FGF18, PLAU, P2RY12, BCR, IL17RA, SOX9, EMP2, NLRP12, CALR, CSPG4, GNA12, TUBGCP2, B4GALT1, TBC1D24, WNT4, SHROOM2, SCRIB, RNH1, AGTR1, EMX2, CD200R1, LDLRAD4, ANKS1A, ALKBH1, FLT1, MAP1B, COL3A1, NDNF, WNT11, NEUROD4, DNM1L, APCDD1, TLR4, S100A14, BMP7, CORO6, FOXE1, DEFA1, TBX21, APELA, GCNT1, SELE, PIKFYVE, PPP3CA, PFN2, NARS1, PRCP, SETD2, P2RY6, MYOCD, SERPINE1, MSX2, LGALS8, SRPX2, HDAC6, ANXA1, GNRH1, SST, CD300A, CEP43, DOCK10, NRP2, F11R, SPI1, C5AR1, MEF2C, FADD, TRIP6, WNT5B, TIRAP, WNT7A, CLEC14A, CDH2, GPR183, CHST2, CYP7B1, TUBB2B, MIF, PHACTR1, ARHGDIB, NR2E1, TJP1, LIMA1, ABCC8, BRMS1, XG, HMGB2, SEMA7A, CRKL, ITGA7, SRGAP1, PTPN11, KIAA0319L, LAMB1, THY1, ARID4B, SEMA3G, PKN3, TMIGD3, CCN3, MMP12, MYADM, SOX1, ADORA3, PPIB, HOXB9, MEOX2, DOCK5, ACVR1, MAPK15, CTNNB1, FAM89B, KRT16, PIK3CB, NSMF, ABI3, MYOC, SPARC, CCL23, SVBP, FYN, VSIR, PLXNB3, DDRGK1, CXCL11, DUSP3, FUT1, SGPL1, BMP5, ATP8A1, APOE, PRKCA
